Gene lists read by software from the paper's tables and supplementary files (Rummagene). Names were converted to human gene symbols, whatever the organism studied; row order is not kept.

Genes (24): CD6, DENND3, ARFRP1, FOXP1, NFATC1, HOXC4, AGO2, HOXA7, LIAT1, KIAA0930, CD5, GCSAML, LPP, SSBP3, NXN, CD28, KDM2B, BIN2, SORBS2, ERGIC1, LSP1, TIMP2, DUSP1, PLCB2
Column: v1.xml-Table_1-Associated_gene_symbol

Genes (37): WWTR1, C1QTNF8, DUSP5, POU2F2, ST14, NAV2, DGKH, ALOX5AP, PIP5KL1, TEX29, PTPN11, SYNJ2, PPP2R3A, NAA25, MAP3K4, TTLL5, TNXB, DPYSL2, NPR3, HOXA3, SSU72, SLC7A5, IGFBP7, ARL16, TMEM156, CD59, ZFP36L1, RB1CC1, MACROH2A1, IPO5, HMCN1, LMO7, TCERG1L, LRRC2, VAV3, YOD1, THRB
Column: v1.xml-Table_2-Associated_gene

Genes (46): SPRY4, GLIS1, C10orf90, NUDCD3, SHANK2, ADAMTS5, STK35, RARRES1, FOXF1, LRRFIP1, PRKAR1B, FGFR2, CPNE2, SLC39A7, TRIM29, BCAT1, MSI2, TRIO, PTGR3, ZNF438, ITPRIPL2, NFIL3, RIPOR2, SMOC2, AGAP1, BCL6, GLIS3, PPFIA1, RGL3, LMO7, COL12A1, GTF2H3, CREB5, TDO2, NTRK3, ABL1, SLC2A1, ATXN1, ERGIC1, MTRR, ASAP2, BPIFB2, CRISPLD2, PXDN, FTO, PMEPA1
Column: v1.xml-Table_2-Associated_gene_1

Genes (30): MMP13, LRCH1, EPAS1, CD36, NFKB1, MCF2L, ESR1, COL9A1, IL18, MEFV, MMP3, HFE, RHOB, ADAM12, GDF5, CALM2, ADAMTS14, PAPSS2, IL10, CAMK2B, AR, LEPR, ADAMTS3, TNFRSF1B, PITX1, PRKAR2B, KL, SMAD3, ANP32A, COL1A1
Column: v1.xml-Table_3-Gene

Paper: PMC5484167
